Paper: PMC9262399
Source: Rummagene, which extracts columns of genes from supplementary tables. Genes are given as human symbols even where the study used another organism, and not in the table's order.

Column: hmg-2021-ce-00720_supplementary_table3_ddab373.xlsx-Sheet_1-Ensembl_Gene_ID; hmg-2021-ce-00720_supplementary_table3_ddab373.xlsx-Sheet_1-symbol
Caption: and a similar expression pattern for specific cell cycle markers for both sample groups (**Supplementary Material, Fig. S3**)  Click here for additional data file
Genes (69): CENPS, FANCB, UBA52, CIT, POLN, EME1, CENPX, SLX4, NCAPG, NCAPD3, FAAP24, STIL, CEP135, ATRIP, RPS27A, TRAPPC14, CPAP, SMC4, FANCI, FANCC, FAAP20, NCAPH, ASPM, NCAPH2, CDK6, DCLRE1B, FAAP100, CENPE, FANCL, MUS81, NCAPD2, NUP37, FANCD2, UBE2T, SASS6, RPA3, ANKLE2, UBC, CDK5RAP2, DCLRE1A, KIF14, USP1, WDR62, EME2, KNL1, RPA2, CEP152, ERCC1, FANCM, WDR48, UBB, SMC2, ATR, MCPH1, LMNB1, MFSD2A, NCAPG2, ZNF335, RPA1, PHC1, COPB2, FANCF, FANCG, FANCE, ERCC4, WDFY3, FAN1, FANCA, LMNB2
